Paper: PMC11298826
Source: Rummagene, which extracts columns of genes from supplementary tables. Genes are given as human symbols even where the study used another organism, and not in the table's order.

Column: mmc1.docx-3-Gene_acronym
Genes (12): B3GAT1 BTLA FCGR2B HAVCR2 HFE HLX IL1R1 PDCD1 PTCH1 PTPN6 RASGRP2 TIGIT
